Gene lists read by software from the paper's tables and supplementary files (Rummagene). Names were converted to human gene symbols, whatever the organism studied; row order is not kept.

Genes (7): IGFBP3, IGFBP2, INSR, IGFBP5, IGF1R, IGFBP4, IGF1
Column: ad-10-1-197.nxml--Unnamed_0
Caption: for the relationships between brain cohort characteristics and target gene expression are presented in **Table 1**  Pearson’s product-moment correlations between gene expression of IGF family members and brain cohort characteristics in the human SEZrIGF1IGFBP2IGFBP3IGFBP4IGFBP5IGF1RINSR

Paper: PMC6345338
